Paper: PMC11749653
Gene lists read by software from the paper's tables and supplementary files (Rummagene). Names were converted to human gene symbols, whatever the organism studied; row order is not kept.

Column: loae016_suppl_Supplementary_Tables_S1-S2.docx-1-Gene
Genes (28): MT-ND2, MT-ND4, HK2, MT-CO3, GLS, COX17, PSAT1, MT-ATP6, PFKM, GLUD1, UCP2, RHOT2, MT-ATP8, MT-CYB, PFKL, MT-CO2, NDUFA11, MT-ND4L, GOT2, MT-ND1, GPT2, MT-CO1, GOT1, MT-ND6, LDHA, PKM, SLC2A1, CYC1
